Paper: PMC8586211
Gene lists read by software from the paper's tables and supplementary files (Rummagene). Names were converted to human gene symbols, whatever the organism studied; row order is not kept.

Column: fcell-09-752426.nxml--Unnamed_0
Caption: family, the information for each gene was obtained from the National Biotechnology Information Center (**Table 1**)  Members of the STEAP familySTEAP1STEAP2STEAP3STEAP4STEAP1B
Genes (5): STEAP3, STEAP4, STEAP1, STEAP1B, STEAP2
